Paper: PMC12893920
Gene lists read by software from the paper's tables and supplementary files (Rummagene). Names were converted to human gene symbols, whatever the organism studied; row order is not kept.

Column: 41586_2025_9875_MOESM1_ESM.docx-0-Marker
Genes (35): SLC12A1, PTPRO, FOXA1, NPHS1, PSCA, SPAG11B, TP63, SOX9, WNT4, UPK1A, TNC, GATA3, MSX1, AMHR2, EMX2, WNT7A, WNT9B, UPK3B, GLYAT, PAX2, ZFHX4, SHISA3, GATA2, KRT14, SHOX2, TCF21, LHX1, WNT5A, FOXF1, WT1, SOX17, LRRN4, SHH, DLX5, TMEM52B

Column: 41586_2025_9875_MOESM3_ESM.pdf-0-Unnamed_0
Genes (5): GATA2, PAX8, LRRN4, WT1, EMX2

Column: 41586_2025_9875_MOESM3_ESM.pdf-2-NPHS1
Genes (5): PLVAP, MPZ, CDH5, RGS5, SHISA3

Column: 41586_2025_9875_MOESM3_ESM.pdf-2-MLC1
Genes (5): MYH11, ACTC1, CPA6, S100P, UPK1A

Column: 41586_2025_9875_MOESM4_ESM.pdf-1-WNT5A
Genes (10): ITGBL1, LRRN4, TSPAN8, DLX5, LGR5, HS3ST3A1, CTHRC1, SOX17, CDH2, WNT7A

Column: 41586_2025_9875_MOESM4_ESM.pdf-2-PRDM8
Genes (40): LGR5, TFF3, PRDM8, WNT4, PAX8, GATA3, SPINK1, SRD5A2, MYH11, RORB, SOX17, EMX2, CPA6, ITGBL1, PLP1, PLVAP, STMN2, ITGA4, SNX31, FOXS1, C7, KRT5, CD68, FBXL22, GAP43, DKK1, MME, WIF1, RGS5, SOX9, MPZ, WNT7A, TSPAN8, PTGER3, AR, DNAI1, WNT5A, LYVE1, LRRN4, FOXF2

Column: 41586_2025_9875_MOESM4_ESM.pdf-2-PrepucPeRSS35
Genes (43): PADI3, S100P, WNT3, TBX5, KRT5, TBX4, CPA6, COXFA4L2, TNNT2, ANGPT2, PSCA, STAB2, IRX1, AR, CALML3, MYF5, PAX7, SHOX2, TNC, ALX4, LYVE1, FOXF1, PLVAP, PTPRC, KRTDAP, MPZ, KRT1, CDH5, DLX5, SOX9, SRD5A2, CD68, BRINP2, RGS5, SCEL, KRT14, ACTC1, MSX2, DOK5, MFAP5, IRX2, TP63, PRR16

Column: 41586_2025_9875_MOESM5_ESM.pdf-2-GLYAT
Genes (30): KRT5, SOX9, TP63, EMX2, AGR2, WNT9B, CDH5, WNT5A, CTHRC1, DLX5, KRT14, SEMA3D, MYH11, CRLF1, TBX4, LCN2, FOXF2, CPA6, KLK11, DPP10, FOXS1, RGS5, MSX1, GLYAT, CD68, FOXF1, LRRN4, MMP7, LEFTY1, MPZ

Column: 41586_2025_9875_MOESM5_ESM.pdf-2-eUMAP1_UMAP1_ERP27
Genes (41): DOK5, MSX2, COXFA4L2, MUC6, MSC, CDH7, SPAG11B, HTR2B, SOX9, WNT4, CPA6, KRT5, ANGPT2, WDR72, COMP, KRTDAP, MMP7, KRT14, FOXA1, PRR16, TBX4, TNNT2, UPK1A, WNT3, GPX2, DNAH12, KRT1, AR, DLX5, WNT9B, RAI2, SALL1, ACTC1, ALX4, SCEL, DNAI1, SRD5A2, S100P, SHOX2, GAP43, TBX5
